Paper: PMC9792609
Source: Rummagene, which extracts columns of genes from supplementary tables. Genes are given as human symbols even where the study used another organism, and not in the table's order.

Column: Table1.docx-0-Gene_name
Caption: Click here for additional data file
Genes (20): GATA3 MYB MYC RUNX1 KLF4 ATF3 GAPDH BCL11A TP73 ETS1 TFAP2C FOSL1 MAFK POU5F1 MAX FOXP1 TFAP4 E2F1 NCOR1 CEBPB
